Paper: PMC2881676
Source: Rummagene, which extracts columns of genes from supplementary tables. Genes are given as human symbols even where the study used another organism, and not in the table's order.

Column: v1.xml-Table_2-Unnamed_6
Genes (22): LCAT, HNF1A, LDLR, MAFB, HNF4A, HMGCR, PCSK9, LPL, TRIB1, ANGPTL3, MLXIPL, GCKR, TTC39B, APOB, LIPG, GALNT2, LIPC, CETP, ABCA1, ABCG8, ANGPTL4, PLTP

Column: v1.xml-Table_3-Transcript_gene_symbol
Genes (12): TTC39B, MMAB, ANGPTL3, PSRC1, PLTP, FADS1, DOCK7, LIPC, ALDH1A2, CELSR2, FADS3, SORT1
